Source: Rummagene, which extracts columns of genes from supplementary tables. Genes are given as human symbols even where the study used another organism, and not in the table's order.

Genes (9): ACTB, CASP8, DRAM1, MR1, MX2, NOTCH3, OAS2, SP100, WNT6
Column: Table_1.XLSX-Sheet1-Supplementary_Table_1_Real-time_PCR_primers_used_in_the_study

Paper: PMC10873918
